Source: Rummagene, which extracts columns of genes from supplementary tables. Genes are given as human symbols even where the study used another organism, and not in the table's order.

Genes (545): P4HB TNK2 MMD2 LDLR SLC60A1 RALY GRK2 PPP3CA GRIK3 CAMSAP3 SWT1 HID1 RIN3 PTPN23 SLC2A3 EVL PER1 HS3ST4 PKD1 MSRA TNRC18 SYN3 DUSP10 HYOU1 EMP2 MCPH1 KCNIP1 AMD1 NTNG2 ATP1A1 TMEM108 EFNB2 S100P HK1 KIDINS220 SLC6A17 ACTL9 ZBTB24 PXDN FOXO3 KIAA0232 APPBP2 ATP7B KCNN3 SNX29 PCK2 FGD4 SCUBE1 ELL2 BICD2 PGS1 CMC2 CAP2 BAIAP2 CSGALNACT1 RYR1 TBC1D4 SHISA6 BCAP29 TMPRSS2 SORCS2 NTN1 TTC39A RUNX1 THRAP3 WHRN ATP1A2 SORL1 SPATA13 PACSIN2 FAM219A MUC16 TENM4 CMKLR1 PLAAT2 NBL1 TSHZ3 PLEKHM3 SNX25 TNFRSF10B PSD3 KLK2 PPM1A STK39 SIAE PACSIN1 DHCR24 CENPN CORO2A ALK GALNT17 FOXD4 CBFA2T3 COL4A2 SGCG MICOS10 SESN2 CAMKK2 CDH13 MYO9B TNNC2 FYRD1 EML1 GRID1 PPP1R13B KRT18 ANKRD29 KCNJ6 ADAMTS2 GALNT14 RPS6KA2 SH3PXD2A SLC2A1 FOXO1 IQCK ABTB3 FAM107B PHEX ABCC1 CNN2 GOLGB1 KCTD1 GPR153 OPCML MICAL1 ZBTB1 TSC22D3 AZGP1 WFDC6 SHH SLCO2A1 HERPUD1 GLUD1 TFEB RNF115 SEC16A NNMT IQSEC3 STARD10 GFPT1 AHNAK NRIP1 LIFR CA4 PLCB4 GABRG3 EPS15 EMP1 WWC1 MEGF11 FKBP5 MTMR6 GARRE1 FLI1 PDIA5 PRDM16 MPHOSPH9 CACNA2D2 VEGFA ODC1 ATP2B2 EPN2 ATAD2 DBI SCAP ANKRD11 WDR41 WDR37 PAK1IP1 ARFGAP3 SEMA5B CYTH1 PALD1 ALPK1 MLPH ZNG1A NDE1 CFAP61 EFNA5 SLC41A1 FASN GFRA2 SLIT1 SACS PLXNA4 RAB43 TBX15 UNC5B KASH5 NOS2 PNKD HMG20B ITPKC BMP7 GLUL EPHB1 ADAMTS1 RNF114 GREB1 SLC13A2 ULK1 SLC9A8 ARHGEF10L GCNT1 DOCK8 NCAPD3 NRG2 VPS26B B4GALNT3 NTRK3 MAOA CYP46A1 SLC25A37 MYADM PYGB NOL4L LDLRAD4 TMEM132C KLK3 DEFB126 CSMD2 ATF3 SMPD2 MEGF6 CHFR KCTD3 ABHD3 ABCC6 GCAT OCA2 AP2S1 MYO7A HIVEP3 HIPK2 MPPED1 NEDD4L PTPRE SASH1 ANK1 ADPRM CST1 SERINC2 PRR5-ARHGAP8 CTBP1 CACNA1C CHN2 SLC15A2 TAFA5 LPAR3 WIPI1 PPP6R3 JAZF1 PODXL CEP89 DGKG PFKFB2 MYOF B2M CABIN1 ELOVL7 JAK1 PNPLA7 AFAP1 FBXL7 SPDEF NR4A1 GALNT9 IGF1R SLC38A2 TNFAIP8 AHNAK2 SHISAL1 CARMIL1 MYH9 MYMK RSPH14 ELMO2 FBLN1 B9D1 SETBP1 RNF185 ELK4 TMC6 NDRG1 RBPMS PIAS1 MN1 PLA2G6 ZFHX3 UBE2G1 RNASE4 ATOH8 OR1S1 NFATC1 YIF1A TSKU MYO1D GRIK4 RBPJ SEZ6L SMAD9 MPPED2 SEC14L2 CUEDC1 GRK5 COL27A1 MIER2 PPP1CB SLC66A1 UAP1 ERN1 VPS13D KREMEN1 SIPA1L3 LARP4B APP TPX2 MICOS10-NBL1 ITGA11 CACNA2D4 LOXHD1 MYO5C ADAMTS14 MPC2 AFF3 PPFIBP2 RHOB MYO18B TMEM119 REPS2 FAM174B STX8 KCNMA1 CACNG2 ARID4B DNER B3GNT2 FXYD3 TBC1D1 PRMT8 GLIS1 ASIC2 TNFRSF19 CREB3L2 COPG1 SLC25A20 MTOR PHF8 GOLGA3 MGLL CDH22 MME PRIMA1 SOCS2 NAT1 IMPDH1 TP53I11 OSBP2 IQGAP2 MGAT3 SLC7A11 SNAP23 TGM2 SLC45A3 ANXA2 PTAFR SLC38A4 MIPEP CCBE1 SLC14A2 XYLT1 TAF4 TSPAN9 CACNA1I DPP6 YWHAZ VLDLR CHPT1 KIRREL1 KYAT1 PEBP4 CRTAC1 KIF1A CDYL2 SLC35F2 WSCD2 ATXN1 ADARB2 ADCY6 DUSP8 PCDH1 ACAD8 TACC2 ADCY10 SLC22A3 AJAP1 NKX3-1 EGLN2 TBC1D2 ATP8A2 OCRL ABCC8 SLC45A4 GABRB3 PHACTR3 MTMR9 OSBPL9 USP48 SMOC2 GABRA5 ARID3A TOM1 DISC1 ANO7 DNAJC10 LRP2BP ICAM2 RRBP1 ACLY PACS1 GAS7 RAB37 UNC13A ZSWIM6 SLC1A5 COL5A1 CELSR1 ZNF518B HGD TTC34 TEP1 GALNT6 SLC10A7 SLC4A4 PLB1 NPC1 TAOK3 SMOC1 RAB4A ARHGAP23 CDH4 GRAMD1B RAB11FIP5 ERGIC2 EGFR SDK2 SLC13A5 ADGRB1 LINGO1 STAB2 DPF3 SPOCK1 SHISA9 CCDC57 SLC38A1 TES PPP1R16B GOLM1 COBL CACNA2D3 CCN4 MBOAT2 LRRC8A ITPR3 HEBP2 SERINC5 MAP1B ASPHD2 MALT1 FOSL2 KANSL1L PLXNA2 NFATC2 RABEP2 KIRREL3 KLC2 SCNN1G TRIM36 POLR3E DSCAML1 ENTPD6 EVA1B ADAM9 BMP6 CHP1 PTPN21 TBL1X DLGAP2 ESPN LONRF1 CUX2 SYT4 MEIS1 SLC6A12 ABHD2 PPFIBP1 ZBTB7C DDA1 OR7G2 OGDH IL6R IRS2 TG MAPK6 MAF CDK14 HOMER2 PNPLA1 KCNN2 GLB1L2 PTPRN2 AP2B1 ST8SIA2 GSG1L KLF5 GRHL1 GNA12 CDH23 CD9 PTPN9 TSPAN18 ADCYAP1R1 NTM SPIRE1 LRCH1 USP33 SPSB4 RHBDL3 FRMD4A INPP4B SGK3 RSPH9 ACOX3 TNS3 AK8 SHROOM3 HDGFL2 MTREX FBXO32 TMEM164 PLXNB2 SLC43A1 DAB2IP SLC24A4 ELOVL2
Column: thnov11p1780s4.xlsx-Sheet1-Supplementary_Table_2_List_of_gene_loci_where_eRNA_levels_Genes_in_red_are_FDR_0_001
Caption: Supplementary table S2  Click here for additional data file

Paper: PMC7778597
